Source: Rummagene, which extracts columns of genes from supplementary tables. Genes are given as human symbols even where the study used another organism, and not in the table's order.

Genes (7): HOXA2, HOXA7, HOXB13, HOXC10, HOXC13, HOXC9, HOXD10
Column: genes-15-01430.nxml-Table_2-Gene_Symbol

Genes (8): HOXA2, HOXA7, HOXB13, HOXC10, HOXC13, HOXC9, HOXD10, HR
Column: genes-15-01430.nxml-Table_4-Feature

Paper: PMC11593377
